Paper: PMC11947093
Source: Rummagene, which extracts columns of genes from supplementary tables. Genes are given as human symbols even where the study used another organism, and not in the table's order.

Column: 41467_2025_58145_MOESM3_ESM.xlsx-SD4-SYMBOL
Genes (88): SDC1 STK33 DES CBX5 PAX8 CD3E MSLN H4C3 C1QA MYH11 TPSAB1 RSPO3 TMEM190 TAGLN LYVE1 KRT18 CD163 HMGB2 MCM4 SFRP2 TPSB2 CD34 CCDC170 DCN CSRP1 KDR PDGFRB PTPRC KRT8 CDH1 TLE5 ACTA2 CD68 SCARA5 TACC2 CDCA3 KIT FOXJ1 CSMD1 MS4A2 CSPG4 CD2 OVGP1 RGS1 CFD COL1A1 SLPI PCNA SEPTIN2 RRM1 CCN3 FOLR2 SNTN CD79A ITGAX KLRC1 POSTN C3 CD86 KRT7 CDK1 VIM GUCY1A2 NR2F2 PDPN ADGB KRT19 EPCAM RASGEF1B WFDC2 GASK1B LYZ PDGFRA CLDN5 MS4A1 PROX1 RTN1 PRELP CIMAP3 FOLR1 RUNX3 PECAM1 CAPS HELLS RND3 JCHAIN VWF MCAM

Column: 41467_2025_58145_MOESM3_ESM.xlsx-SD4-ENSEMBL
Genes (86): PECAM1 LYVE1 JCHAIN SFRP2 PCNA SLPI PDGFRB CCN3 TPSAB1 CD163 MCM4 KIT POSTN CD34 TLE5 RTN1 KRT7 CIMAP3 SDC1 TAGLN HMGB2 GASK1B TACC2 KRT19 CDK1 CD2 KRT8 RUNX3 HELLS NR2F2 FOXJ1 CDCA3 PDPN RRM1 TPSB2 DES KDR COL1A1 CD68 CLDN5 CSMD1 ACTA2 RND3 C1QA MS4A1 DCN PRELP PAX8 RGS1 CBX5 SCARA5 GUCY1A2 FOLR2 ITGAX TMEM190 CSPG4 WFDC2 PROX1 CDH1 FOLR1 CD86 SNTN SEPTIN2 STK33 CSRP1 VWF CD3E VIM MCAM RASGEF1B RSPO3 KRT18 CCDC170 MYH11 CD79A LYZ PDGFRA CAPS EPCAM OVGP1 C3 MS4A2 KLRC1 ADGB H4C3 MSLN

Column: 41467_2025_58145_MOESM3_ESM.xlsx-SD7-protein
Genes (880): MYO6 SPARCL1 RPS27 ERBB2 EIF4B MYH14 CBR1 CSTF1 ARHGDIA ALDH3B1 RPL26 SMARCB1 LNPK RUVBL2 HSD11B1 CRYBG3 CNDP2 CROCC2 HMGA1 GAPVD1 SYNE1 FAM114A1 PGM5 DSP FGD5 PTPRK CTNNA1 BGN PHGDH ITGAM MISP RPS27L RPL27 ZC3HAV1 HEXIM1 SRSF6 USP9X NIBAN2 DENND2A TMSB4X MBD2 MRPL47 TTC8 PRPF8 HEATR1 SNRNP70 ITIH4 PRR15 DCTN1 NID1 KIAA1210 VARS1 PRPF40A IFT122 TOMM34 MPST LAMB1 LRRC23 CCDC22 LMNB1 MLYCD RANBP1 MAP6 ADD1 RPS24 OLFML1 EPPK1 KIDINS220 FN1 GCC2 IST1 LRRC71 HSP90B1 LPA RASIP1 SPTB MPO APCS RUVBL1 FGG ASL RPGRIP1L APOL2 AFM PRKAR1A PLEKHF1 KARS1 BCAM PTGFRN MAP4K5 TUBA1C DMD STXBP2 HDGF LIN7C INSR PELP1 STAB1 STK3 DSG2 MOV10 WDR54 PRPH PPA1 CPM TGFB1I1 CDH1 MRPS33 PALLD CFAP77 ROCK1 ISG20 NUDC ASRGL1 ARHGAP8 MAP3K1 PYM1 RNPEP S100A9 SMPDL3B APEH MARS1 DNAJA1 GC EIF4A1 SPTA1 NOP9 HCK ZFR TMEM68 SNW1 SYK CRABP2 PRRX1 MRPL46 CTSD CRYAB MPDU1 RPL10 STX11 INF2 POGLUT3 SH3BGRL3 IRAK4 VWF PRKAR2B EML2 PSG3 ITSN1 SELENOF PSMC4 CLU ZCCHC12 NXF1 TBC1D4 YWHAH CYRIB CALD1 TWF2 CHST14 USP39 FUBP3 RPS29 SCAMP3 MCAM SLTM DNAAF5 LGALS4 BASP1 KRT13 KLF4 PCYOX1 ENSA SLC25A5 ALDOC TXNDC17 CNOT12 DHX29 ALDH1L2 MTAP TAP2 THBS1 CHD9NB ECHS1 EIF4G1 POLR2H ST14 COL5A2 SOX17 PIP4K2A TCEAL3 EIF4H ACSL5 SLC25A12 ALAD IFI16 CPA3 SAFB2 RPS18 AOC3 ANXA1 CSF1R RBM14 KRT8 SMIM22 KRT18 MYLK GSTM2 CCDC124 HNRNPF ARPC2 POSTN TRIM37 ZYX ACTA1 IGFALS PRMT1 TRIM25 TMEM222 EMILIN3 PPM1H DNM1L TBC1D2B COL4A2 VPS4A LCP1 FDXR DCXR MRPS14 PDP1 NT5E DCAF8 PGRMC1 RARS1 PEX11G ALDH18A1 CROCC PPP1R12A VPS36 SPAG6 LMNA NID2 PERP WWP2 TLN1 REEP1 KRT19 NPEPL1 SYNM APOBR COL6A1 GOLGA2 SCRIB LPP BMS1 PUS1 SERPINA1 C1orf52 EWSR1 MAPK1IP1L FES TAGLN GRB7 GRAMD2B ALDH1A1 RPGR HMGB1 LUM AGL VASP PIP4K2C HOOK3 RPL30 NIT1 ECT2L C9 VANGL1 HAAO MYOF CDC42EP1 C11orf16 EMSY ALDH2 VTI1B BPGM DPP3 S100A11 KCTD14 FLNA HTT TBL2 EIF1 GCN1 ACHE MAT2A TPM4 DARS1 PABPC1 PGM1 GPD2 LAMC1 C11orf98 FBXO6 SHANK3 NME7 BLVRA UROD GYS1 CKMT1A SSB OLFML3 RAB8A PDLIM5 SLC12A2 DDX3X SF3B1 PSMD2 LRRC34 PDLIM1 NAT1 CENPV CEP43 ADH1C SHBG EZR PPP1CA RASAL2 CFAP20 NLRX1 UFL1 ANXA3 MAU2 PXDN DYNC2H1 TBC1D10A CDH13 HSP90AA1 ISLR MAVS OXR1 ADIRF GYG1 HMGB2 TTLL12 COPS7B TMEM231 TRIP12 DPP8 LRBA SBDS MLF1 EIPR1 TRAP1 ALPL PKP4 SDC2 PODN LBP PRXL2B STXBP1 RPS26 PADI4 C2CD5 NSDHL NPM3 PAPPA WDR59 PLLP AP1G1 TAOK3 CSNK1A1 RDH11 PRKAR2A VPS25 FBN2 PTGIS STIM1 SPR DNAAF10 APOB S100A4 PRG2 ARFIP2 CAPZA1 VMA22 ADRM1 CSDE1 ARPC4 C2 SLMAP CAVIN1 HNRNPA1 EIF3J YPEL5 CFAP210 KRT72 LMOD1 CMBL LAMB2 EMD RAB11A RIOX1 ABCC4 CARS2 S100P MAOA SPACA9 CYB5R3 XRN2 SRGAP3 DIAPH1 EPS8L1 CTNNB1 PRKCD OVGP1 CFAP57 TWSG1 EHD1 ARCN1 PTGR1 BST2 RPS8 FKBP5 MPP1 NUDT21 STAMBP HNRNPA2B1 PPIG RBM47 COL6A3 DPYSL3 CORO1C CALU RTN4 DNPEP CDK5RAP3 SEC14L4 ALKAL2 PSG1 SMOC1 IFT57 RCC1L BSPRY AEBP1 MYO1C AP3M1 PDXP PSG2 PPP1R7 AIFM1 LAMA2 DPY19L1 CTNND1 IRGQ FASN MRE11 HSPA8 SEC61A1 DOCK2 SLC30A1 DZANK1 STK39 PRDX5 SEL1L H1-5 NAMPT SEC23B HDLBP COPS2 SRP68 RPS5 POC5 RNF115 STRAP CHST4 UBXN4 ARPC1B TEX10 GMDS ALDH7A1 HK2 ITPKB GNL3 TPPP3 LMCD1 FERMT2 RPS10 DNAAF2 DKC1 RTRAF RPS11 YBX3 STX2 EPS8 KPNA6 G6PD SORL1 CPSF7 TOM1L1 ATL2 GSTM3 CDK6 DCN GLB1 CFAP97 LAMA4 FSCN1 ITGA5 S100A8 IFIT5 KRT1 PDCD5 GLUL HNRNPUL1 PALM3 RNF123 BAG6 QARS1 LIMS2 MRPL39 LRRC17 PTPRF SERBP1 TAB3 CRIP2 PIK3C2A RPL4 KIF21A HMGA2 CRTC2 GCLC GMPPA HPR TNS1 SLC4A7 IDH2 GNAI2 UBA1 CDHR4 RPL18 ZC3H13 TCIRG1 MAMDC2 RPL7A RPS13 PPP4R3B GPAA1 VAT1 STX4 EEF1A2 DOCK6 DRC8 ALOX5 RTN3 EEF1D SVIL MSH2 MRPL11 FUZ TGM2 SFPQ PZP ACYP1 OGN CPSF6 COL1A1 MAP1S DCLK1 HSPB7 ITSN2 EPRS1 CADPS2 SSR4 PRELP CFAP45 ADAM10 GFPT1 COPG1 EFHC1 PACRG CDK18 PDIA4 PSMD3 NONO PACS1 NELFB EXOC4 FLAD1 PEPD HPCAL1 SNTN ACSS2 EEF2K CLINT1 EOGT VTN CIB1 STAT1 MRPL51 CKB TNS2 RBM12B TRIM32 AMBP JPH2 PPP1R12C AHCYL1 USP24 RPL19 POMT1 SRP72 LAMA5 PDIA6 DYNLT1 FKBP3 DIS3L2 GUF1 KPNB1 STOM RBM26 DDAH1 DYDC2 SPATA18 TNXB TTC21A PPP1R14A COL6A2 U2SURP BAG3 HID1 ODAD3 DYNC2I2 PPP1R1B PYGM ITGA11 MRI1 AGT HSPH1 COPE HSPB6 PDLIM3 ANKS1A STX16 DNAI1 EXOSC4 COPA TXN PHAX APOL1 CAVIN2 IPO4 HSD17B4 ACAD10 USO1 STEAP2 MFGE8 FABP3 VWA1 TYMP ALDH5A1 SPICE1 PTBP1 FERMT3 BBS5 RPL10A CP MELTF MAPRE1 DNAH2 TMEM225B TIMM29 VPS13C PAPLN INPPL1 IARS1 GIMAP4 ABCD3 ISOC1 PTK7 EIF3G AK7 ABCF1 PNPLA6 STAT3 PPOX CPTP RPF2 SRSF4 NFIB PCM1 SEC24C NAGLU RPL7 COPZ1 PACSIN3 IFT172 SERPINB1 RANBP2 PTX3 TJP2 SMTN RPL3 RFX1 JOSD2 HNRNPL AGR2 NOP2 CWF19L1 RBM19 AIMP2 NXF3 FAM120A PSMD5 CAPS GALE PHC3 TOMM22 HSPB1 PDXK APOE ZW10 COPB1 PKP2 SORBS1 PSMB5 RRAS TAP1 CFAP144 IFT81 YTHDF2 HSPG2 MESD GSN YLPM1 AGR3 EMILIN1 SERPINB6 HYOU1 RABEP2 MVP MLST8 GDA CNOT1 YBX1 MECP2 JUP FAF1 ERICH3 RCCD1 PDGFRB SIPA1L1 COL15A1 DYRK1A PRKDC TEKT1 TTYH1 ZNF318 RRBP1 MACF1 ARHGAP18 MFAP4 SPTAN1 AKR1B1 NUP214 ITGB4 ATP2A2 GIT1 NSFL1C COG3 YWHAE BID PITHD1 PPL DNAJB6 WBP11 OXSR1 AHCY PURB MAPRE3 NUDT9 DDX23 UBR4 FLNB MASP2 DRG1 GTPBP1 GBE1 HSD17B11 GSR RPS2 CCDC86 SAXO2 S100A12 HDAC4 GAA AAK1 HSPA12A PNO1 NCF4 CFAP251 DES EPHX1 NAALAD2 SPTBN1 NIBAN1 USP5 SAMHD1 TST MTA3 SORBS3 SLC25A35 PRTN3 EIF3A HSPD1 DHX15 RPS20 MCC CEP170 EIF5 IPO9 SNAP23 PGR LTBP4 SLC34A2 DLG3 SPAG9 FLNC FBLN1 PTPN11 DRC7 PITPNM1 RPL15 FXYD3 MAPKAP1 EHD2 APOC3 CLIC4 SQSTM1 CORO1A INTS13 RPL6 PTGDS TUBA3E C8G ADH1B SNRNP200 MAP4 NHERF1 DYNLL1 MYL6 GRK4 DRC10 EDF1 PCNP HSPA5 PFAS CCAR2 ABHD11 LDB3 NANS PRPF38B HNRNPLL UFC1 SUN2 GARS1 ASPSCR1 PTBP3 ACO2 LYZ HIBCH MNDA LSS ELAVL1 ADARB1 DHX9 LGALS9 PPIL6 MAPKAPK3 CAPRIN1 FBXL8
